Paper: PMC6396417
Gene lists read by software from the paper's tables and supplementary files (Rummagene). Names were converted to human gene symbols, whatever the organism studied; row order is not kept.

Column: supp_gr.235028.118_Supplemental_Table_S11.xlsx-S11-gene; supp_gr.235028.118_Supplemental_Table_S10.xlsx-S10-gene
Caption: Supplemental Material
Genes (552): AARS1 ABRACL ACAA1 ACAA2 ACADS ACAT1 ACO2 ACOT7 ACSL5 ACTG1 ACTN1 ACTN4 ADAMDEC1 ADAR ADH1B ADH1C ADPGK AGAP1 AIP AK2 AKAP8L AKR1A1 AKR1B1 AKR1B10 AKR1C3 ALDH18A1 ALDH1B1 ALDH2 ALDH4A1 ALDH5A1 ALDH7A1 AMACR AMBP ANK3 ANKRD22 ANKS4B ANP32A ANXA11 ANXA13 ANXA3 ANXA4 ANXA6 AOC1 AP3D1 APEX1 APIP APOD APOE APOL2 ARF4 ARHGAP1 ARHGAP45 ARHGEF16 ARL2 ARPC1B ARSL ASAH1 ASNS ASS1 ATAD1 ATIC ATP5F1B ATP5F1C ATP5ME ATP5PO AURKB AVIL B3GNT3 BCAS1 BCAT2 BCL2L13 BCL2L15 BCS1L BLVRA C3 C7 CA1 CALU CAPG CAPN2 CAPRIN1 CAPZA1 CARS2 CASP7 CAST CAVIN3 CC2D1A CCT2 CCT3 CCT5 CCT6A CCT8 CDA CDC40 CDH17 CEACAM6 CEMIP2 CFL1 CHLSN CISD3 CKAP4 CLEC3B CMPK1 CNOT12 COG3 COG4 COL18A1 COL1A2 COL3A1 COL4A2 COL5A1 COL6A2 COMT COPB2 COPE COQ5 CPA3 CPD CPNE1 CPNE3 CPT2 CPVL CRYZ CSE1L CTNNA1 CTNNB1 CTSC CTSG CTSS CUL2 CYBA CYC1 CYFIP1 CYP20A1 CYP2W1 DBI DBNL DCTN1 DDRGK1 DDX41 DDX54 DEK DES DGAT1 DIS3 DLAT DLST DMBT1 DNAAF5 DNAJA1 DNAJA3 DPP3 DPYSL3 DRG1 DSG2 DUOX2 DYNC1LI2 ECH1 ECHS1 ECI2 EFL1 EHD4 EIF2A EIF3F EIF5B ELMOD2 EMILIN1 EML2 EPCAM EPS8L2 EPS8L3 ERAP1 ESD ESYT1 ESYT2 ETFA ETFB FABP1 FAM114A1 FAM114A2 FAM3D FH FUBP1 GAA GAK GALNT4 GANAB GBP1 GBP2 GCA GEMIN4 GFM1 GHITM GLRX3 GLRX5 GOLGA3 GOT2 GPHN GPI GRHPR GRWD1 GSDMB GSN GSPT1 GSTM3 GSTO1 GSTP1 GTPBP10 H3C4 HADHA HCFC1 HCLS1 HDGF HDHD3 HDLBP HEXA HEXB HIBADH HIBCH HINT3 HLA-A HLA-DQA1 HLA-DQB1 HLA-DRB1 HNMT HNRNPH3 HNRNPM HNRNPU HSD17B4 HSP90AB1 HSP90B1 HSPA4 HSPA9 HSPD1 HTATIP2 HYOU1 IARS2 IBA57 ICAM1 IFI16 IGLL1 IGLL5 IK IKBIP INTS3 IPO4 IRF2BP2 ISG15 ITGA6 ITGB2 ITPA JPH2 JUP KANK2 KARS1 KPNA3 KRAS KRI1 KRR1 KRT19 KRT6B KRT8 L1TD1 LAD1 LAMA4 LARS2 LASP1 LBR LCLAT1 LGALS3 LGALS8 LLGL2 LMNB1 LMNB2 LMOD1 LNPK LONP1 LPP LRRFIP1 LSM14A LSP1 LSR LTA4H LTF LYZ LZIC MAP1S MAP4 MAVS MCAM MCM3 MCM4 MCM5 MCM6 MCM7 ME2 MEAK7 MECP2 MGMT MICAL2 MICALL2 MISP MMP9 MMUT MOGS MRM3 MRPL12 MRPL23 MRPL3 MRPL30 MRPL53 MRPL9 MRPS27 MRPS28 MRPS31 MTARC1 MTCH2 MTG1 MTHFD1 MTTP MUC2 MXRA5 MYADM MYH14 MYH9 MYO1D MYO5B MZB1 NANS NASP NCAPD2 NCF1 NCF2 NCKAP1 NCOA5 NDUFA2 NDUFA6 NDUFB9 NES NHLRC2 NLE1 NNT NOMO1 NOP56 NOP58 NOX1 NSFL1C NSUN2 NUBP1 NUCB1 NUCLEOLIN NUDT19 NUP210 OGDH OLA1 P4HB PABPC3 PAF1 PAICS PALM2AKAP2 PARK7 PARP1 PARP14 PCBD2 PCMT1 PDCD6IP PDIA3 PDLIM1 PDXDC1 PFKM PFKP PGK1 PGM1 PGM2L1 PGM3 PIGR PITRM1 PKM PKP3 PLXNB2 PML PMPCB PNP PNPT1 POLR2A PON2 POR PPA2 PPIE PPT1 PRELP PRKCSH PRSS12 PSAT1 PSMB1 PSMB4 PSMB6 PSMD11 PSMD13 PSMD9 PTBP1 PTGES3 PTGFRN PTGR1 PUDP PYCR3 PYGB QPRT RAB11A RAB14 RAD23A RARS1 RBBP7 RCC2 RCN2 RETSAT RHOT2 RNH1 RNPEP RPL13 RPL13A RPL31 RPL5 RPL8 RPL9 RPN2 RPS19 RPS2 RPS3 RPS4X RPS9 RRP7A RRP9 RSU1 RTN4 RTRAF S100A11 SAA2 SACK1H SAMM50 SBDS SCAF1 SCFD1 SDHA SEC23A SEC23B SEPHS1 SEPTIN11 SERBP1 SERPINA1 SERPINB5 SERPINF1 SF3B1 SGPL1 SLC1A5 SLC30A9 SLC4A1AP SLC5A6 SMCHD1 SOD1 SOD2 SOD3 SORBS3 SORD SPATS2L SPG7 SPR SRP14 SRPK1 SRPRA SRSF9 SSR1 STAB1 STING1 STOM SUCLA2 SUCLG2 SUPT16H SUPV3L1 SYMPK SYNPO2 TAGLN2 TAPBPL TBC1D4 TBL2 TF TFRC TGFB1I1 TGFBI THBS1 THEMIS2 THRAP3 TIMM44 TIMP1 TINAGL1 TKFC TLN1 TMED10 TMED5 TMEM109 TMEM238 TMPO TOM1L2 TOR1A TOR1AIP1 TPD52 TPM4 TPMT TPPP3 TPX2 TRAPPC5 TRIM22 TRIM25 TRIOBP TST TTC38 TTI2 TTLL12 TXNDC5 TXNRD2 TYMP UBAP2 UBXN1 UFD1 UGDH UMPS UNC93B1 UQCR10 URB2 USH1C USP5 UTP14A UTP4 VASP VCAN VCL VIL1 VNN1 VTA1 VWF WARS2 WASHC4 WDR1 XRCC1 YBX2 YBX3 ZFP91 ZFR ZG16 ZNF512 ZNF638 ZNF830
